Paper: PMC2797822
Source: Rummagene, which extracts columns of genes from supplementary tables. Genes are given as human symbols even where the study used another organism, and not in the table's order.

Column: 1471-2164-10-598.nxml--3_overlapm
Genes (6): MT-ND6, MT-CO1, MT-ND3, MT-ND2, MT-ND5, MT-ATP8

Column: 1471-2164-10-598-S1.XLS-base_composition_mega-Unnamed_0
Caption: bilaterians, the mitochondrial (mt) genome of Dermatophagoides farinae is a covalently closed circular DNA (**1**)  Additional file 1Nucleotide composition and GC and AT skews of protein-coding genes on the majority strand of Dermatophagoides farinae. Analysis of nucleotide composition and GC and AT skews for 13 protein-coding genes. For each gene, values are given for all sites and for 4-fold degenerate sites only. Four scatterplots summarize the data  Click here for file
Genes (13): MT-ND6, MT-ND4L, MT-ND5, MT-ND1, MT-ATP6, MT-ND4, MT-CO1, MT-CO2, MT-CYB, MT-CO3, MT-ATP8, MT-ND2, MT-ND3
